Paper: PMC13733202
Source: Rummagene, which extracts columns of genes from supplementary tables. Genes are given as human symbols even where the study used another organism, and not in the table's order.

Column: v1.xml-Table_1-Gene
Genes (5): TNFSF11, NLRP3, GAPDH, IL18, IL6
